Paper: PMC8565066
Source: Rummagene, which extracts columns of genes from supplementary tables. Genes are given as human symbols even where the study used another organism, and not in the table's order.

Column: 12917_2021_Article_3020.nxml--Gene_ID
Caption: obtained on the NCBI website (https://www.ncbi.nlm.nih.gov/nuccore/).To design the primers, we used the tool Primer **3**  Sequence, annealing temperature and product size of primers used for qPCR. *F = forward primer; R = reverse primer; product size in base pairsINHBAHSD17B1C7FSTRABEP1KDM5BRPL7A
Genes (39): AURKA BLM BRINP2 BUB1 CDC20 CDC42 CENPS CENPT CYP11A1 CYP17A1 CYP19A1 DDX4 ESR2 EZH2 FANCD2 FBXO5 FIGLA FSHR FST HSD17B1 INHBA LHCGR LHX8 MAEL MND1 MOV10L1 NCAPH2 NOBOX NPM2 PGR PLK1 PSMC3IP REC114 REC8 SMC1B SOHLH1 STAR TRIP13 XRCC3

Column: 12917_2021_Article_3020.nxml--Gene_symbol
Genes (7): C7 FST HSD17B1 INHBA KDM5B RABEP1 RPL7A
